Source: Rummagene, which extracts columns of genes from supplementary tables. Genes are given as human symbols even where the study used another organism, and not in the table's order.

Genes (23): AZGP1, C17orf78, CD36, DEFB1, GP2, GTPBP1, HPS1, ICOSLG, IL17A, IL17D, IL1B, INAVA, KBTBD11, LCN2, LRP2, MRC1, NPSR1, NR1H2, SEMA4D, SERPINB6, THBS1, TLR9, TSLP
Column: 41586_2020_2486_MOESM4_ESM.xlsx-Table_S44-Gene

Paper: PMC8075899 (part 3 of 3)
